Paper: PMC4237393
Source: Rummagene, which extracts columns of genes from supplementary tables. Genes are given as human symbols even where the study used another organism, and not in the table's order.

Column: pone.0113190.s006.xls-Geneset_2-White_--_GO0010035
Caption: **Table S4**  GO-Term definitions of T877A-AR Gene-sets 1–10. (XLS)  Click here for additional data file
Genes (19): COL1A1 GART PDGFA EEF1A2 PDGFRA CHRNA3 TFRC AVPR1A BCL2 SLC1A3 PGAM2 FNTB NR4A2 LTC4S BGLAP FAS RELA MAP1B ADNP

Column: pone.0113190.s006.xls-Geneset_3-White_---_GO0034339
Caption: **Table S4**  GO-Term definitions of T877A-AR Gene-sets 1–10. (XLS)  Click here for additional data file
Genes (59): NR4A2 DGKQ NR2F6 RXRB THRB NR2C1 KDM1A CTBP1 RXRA NR2C2AP ESRRB NR5A1 NR1H2 NR1H3 NR5A2 RORA ESRRA NR2E1 NR0B2 RARA NR1I2 THRA PPARD PRKCB SMARCD3 NR1H4 PPARA NR1D1 RARG NR2F1 RORC KDM4C AR RORB NR2C2 VDR RARB NR3C1 PKN1 ESR1 NR4A3 SIRT1 NRBP1 PGR ESRRG NR1I3 NR6A1 RXRG PPARG NRBF2 HNF4G NR3C2 NR2E3 ESR2 NR0B1 HNF4A MED1 NR1D2 NR4A1

Column: pone.0113190.s006.xls-Geneset_4-White_---_GO0043407
Caption: **Table S4**  GO-Term definitions of T877A-AR Gene-sets 1–10. (XLS)  Click here for additional data file
Genes (26): DUSP7 PTPRJ GSTP1 SMPD1 GBA1 PRKCD INPPL1 CAV3 BMP4 CBLC RGS14 STK38 BMP7 TSC2 SPRY4 IRAK3 DAB2IP NUP62 UCHL1 SPRY1 NF1 SPRY2 ADIPOQ IL1B APOE RGS2

Column: pone.0113190.s006.xls-Geneset_6-White_---_GO0070542
Caption: **Table S4**  GO-Term definitions of T877A-AR Gene-sets 1–10. (XLS)  Click here for additional data file
Genes (12): HMGCL PCSK1 EP300 FABP3 ASS1 UCP2 TLR4 CCN2 INSIG2 GIPR HSD17B3 GNPAT

Column: pone.0113190.s006.xls-Geneset_7-White_---_Est-_lee-_liver-cancer-myc_up
Caption: **Table S4**  GO-Term definitions of T877A-AR Gene-sets 1–10. (XLS)  Click here for additional data file
Genes (50): MGST3 CTSE GSTM2 FBXO21 SLC1A4 RPL13A DCLRE1A GSTM1 LECT2 FDFT1 CSRP2 MCM6 RPL28 PALMD RNASE4 RPL12 APRT PLAT CYP26A1 CSTB RPL36 NUSAP1 SNTB1 TPR SLC13A3 CDCA3 HMGCS1 LY6E CISH RPS16 RALB IDH3A GLUL SLC22A1 CCN1 MAT2A PDGFC LCN2 SLC1A2 RPLP2 RPS24 ACTG1 RPS14 LY6D KIF20A LPL CYP7A1 DMPK RACK1 CCN2

Column: pone.0113190.s006.xls-Geneset_8-White_---_DHT_Charaffe_-_breast_cancer_luminal_vs_mesenchymal_dn
Caption: **Table S4**  GO-Term definitions of T877A-AR Gene-sets 1–10. (XLS)  Click here for additional data file
Genes (429): PTX3 SV2A IGFBP6 ANTXR2 EFEMP2 CXCL2 F2RL2 GLIS3 PYGL MAP1B DEPDC1 WASHC4 ADAMTS12 FOXF2 EYA4 NCAPG HRCT1 B3GNT5 TRAF3 AXL FSCN1 VIM NAV3 PLP2 FAT4 TLCD3A RGS2 NUP88 DMD CRIM1 RAB31 SKP2 SH3GLB1 FEZ2 HSD17B11 CHST2 ACTN1 CHSY1 TTL BIRC5 ATM SEMA3A GLIPR2 DIPK1A PMP22 FMNL2 HAS2 GPRC5B FSTL1 AAK1 P3H2 DCBLD2 PFKP TGFB2 PIM1 TAP2 KANK2 LUZP1 LAMC1 CCDC82 UBASH3B NNMT TIMP2 SHOX2 GNG11 SPARC ITPRIP CD68 MYLK PARVA RNF182 C1S GADD45A SPAG9 CTNNAL1 GNG2 LIX1L MCAM SACS COL13A1 GFPT2 ITSN1 NAV1 GLIPR1 IGFBPL1 BIN1 CMTM7 EPB41L2 TWSG1 CAV1 BMAL2 WLS SNX7 APCDD1L BUB1 STK10 SERPINE1 LHFPL6 EXT1 ARHGAP23 RTN4 IGFBP7 PRR16 CLIP2 AGPS ITM2C TCEAL9 PSMB2 NECTIN3 GSDME MPRIP CENPV ITGAV CKAP2L BNC2 NID2 CAVIN2 ANKRD28 TRIO TGFB1I1 LOXL2 EHBP1 TPM1 GPR161 BDNF PHLDB2 GULP1 SH3KBP1 FXYD5 FHL1 INHBA ANLN NMT2 CDH11 VCL CPNE2 FOSL1 PRKD3 CASP1 RGS4 MAP7D1 VPS54 TEAD1 ZMYM6 HYCC1 CORO1C EMILIN2 PHLDA1 COL4A1 WIPF1 ADORA2B TRAM2 RUNX2 DKK3 EXTL2 AKAP12 HMGA2 RBMS3 RAB8B PRKCA IL7R CAVIN3 ACTA2 PTTG1 PAFAH1B1 ALKBH5 DNM1 FAS MSRB3 TFPI STRADB IPO5 SERPINE2 HEG1 MRC2 CSRP2 WNT5B SRPX DZIP1 AKR1C3 IFI16 ZIC2 COL6A1 CAV2 CORO2B GLS ZCCHC24 ARHGAP21 CNRIP1 MDFIC KIRREL1 RNF145 SNAI2 COL5A1 MFGE8 INPP1 SFPQ TGFB1 RFTN1 KATNAL1 CDKN2C MET RALBP1 PNMA2 PLAU LAMB1 SLIT2 MPP1 PTGS2 BASP1 FOSL2 ANKH NRP1 UBE2G1 PROS1 PSMD1 ECHDC1 TIMP1 CTSC FAM171A1 CUL4B SGTB CMTM3 PSMB6 BAG2 COL6A2 FST PELO ELAVL1 NT5E DPY19L1 ZC3H12C ACTR2 ENG EVA1A POPDC3 PTPRM TMEM158 TUBB6 TUBB FLI1 PDGFC TGFBI FBLIM1 LBH SMAD9 COL4A2 EGFR AKT3 TBC1D1 SFRP1 PLK1 P3H1 PXDN SLC16A7 MAP4K4 PDGFA MTMR2 RAB34 LOXL1 CAVIN1 MAPRE1 ETV5 NDEL1 EMP3 ASXL1 FOXQ1 CLMP HACD1 NOL9 LPAR1 NAP1L5 ADD3 CCDC50 CALD1 LYN ADAMTS5 RAI14 FBN1 SRGN QKI DAB2 ETS1 MSN SPDL1 PSMB9 DOCK10 TGFBR2 ZYG11B PPP4R1 SH2B3 FLRT2 ANTXR1 SMAD3 IL11 STK17A PLAT CEP170 SOCS3 DSE AP1S2 DNAJB4 PAPPA ELK3 ASB1 CFL2 PABPC4 AHNAK2 GNAI1 NONO IGF2BP2 ANXA5 CHST3 SYDE1 DPYD IGF2BP3 LRRK1 MID1 SPRY2 IL6 ZDHHC2 CYP26B1 CRTAP DHX33 STIL HRH1 TNFAIP3 GPX8 ABCC4 IRAK2 PRNP MXRA7 ANXA1 CDC27 CCDC88A UBLCP1 S100A2 GNG12 BCAT1 FER HTRA1 PALM2AKAP2 KCTD12 CDK6 WWTR1 FZD7 STAMBPL1 SLC25A37 EPHA2 BICD2 EDIL3 SGCB CD99 ACTG1 CIBAR1 PIK3CD EIF5A2 NR2F1 AK5 PFAS MARVELD1 JAG1 ANXA2 NUP155 KIF3C DENND5A MALT1 G0S2 ITPRID2 GRK5 SLC35B4 GSTP1 IL15 HJURP TNFRSF10D GJA1 FLNC MTCL1 LARP6 PDE7B RFLNB PDE4A ALPK2 MCFD2 IFNGR2 POGLUT3 ZEB1 KIF18B OSMR PPP1R18 SDCBP CD44 TYMS ARAP3 AKR1B1 AIDA MAML2 FAM20C SNRPD1 ERFE UPP1 FOXC1 COL6A3 ASAP1 TOX FHOD3 GPR176 NAB1 BACH1 SPTBN1 NEXN BCHE TWIST2 FZD2 MMP2 NR3C1 PICALM NDC80 CDC20 RGS20 LTBP2 STX2 ILF3 LAYN SH2D5 ATP10D NOL7 NMNAT2 ARSJ

Column: pone.0113190.s006.xls-Geneset_9-White_---_MB_module_12
Caption: **Table S4**  GO-Term definitions of T877A-AR Gene-sets 1–10. (XLS)  Click here for additional data file
Genes (341): CYP1B1 PTPN13 REG1A PDLIM5 USP6 PAX6 CDC42EP1 EDNRB CYB561 AQP4 ALDH7A1 SRI PTGDS IGFBP2 SNAP25 RAB31 PDGFRA ANXA1 PER1 THBS2 MYH11 HES1 NEBL VCAN SLC11A2 WDR7 IL6 RGS16 COL6A1 ZBTB20 TRO TMEM63A ST3GAL5 MSMO1 AQP1 GOLGA8A DPYSL3 POSTN COL3A1 ZEB1 SYNGR1 CRMP1 TJP2 DNM2 DAAM2 ITGA7 ARHGEF4 ANK3 NOVA1 TNFAIP2 MLC1 GJA1 APBB1 ADM ALAS2 PTN ME1 WWTR1 MEGF9 TNFAIP3 NCAM1 NGFR LAMB2 ADIPOR2 CADM1 STK39 PENK HSPG2 SPP1 COL1A2 EPB41L2 FAM107A DDIT4 ITGB4 MAPK8IP3 CAV1 DSP LMO3 H2BC21 FADS2 ZYX GMPR AKR1C1 COL5A2 APBA2 PCDH17 SLPI GPC3 MAL ECM2 ARHGEF10 DIP2C ENO2 GRIA2 CLIP3 DNM1 SGCE PCP4 PEG3 DDX21 CX3CR1 CD14 FADS1 APLP1 COL15A1 DEFA3 TLE1 OMG NUPR1 DHRS3 SRGN LOX SFRP1 NNAT CCND1 MFAP2 FKBP8 NOTCH3 IGF2 G0S2 BIN1 LMO4 PALM MTUS1 APOC1 NR2F1 LHFPL2 STAB1 GSTM1 COL6A3 GOT1 ARNT2 PCOLCE FXYD1 CX3CL1 GRIN1 SLC1A3 CNP S100B TIMP3 FABP7 ARHGEF6 PLP1 IGFBP3 ATP6V0A1 FBN2 SV2A PEG10 MGLL STMN2 NR1D1 AGT GAP43 PDE8A CHRNB1 FCGRT CRABP1 FOSB ATP1B2 CLDN5 DTX4 IFIT1 ENPP2 RBP1 ABLIM1 MAOB SERPINA3 TCEAL4 EEF1A2 BCL6 ATP9A L1CAM HMOX2 GABBR1 AP1S2 TMEM47 VSNL1 ENG DST SRRM2 TLE2 KIAA0513 FGFR1 ATP10B BCAS1 MARF1 EMP3 ACKR1 GSTA4 RTN1 TRIB2 DAB2 SLC4A4 LAPTM5 TRIM16 PRSS2 PDE4B RHOB FGF1 IFI44L CXCL8 AUTS2 GNAI1 CCND2 PCDH9 MYLK TNFRSF1B EPB41L3 GET1 SST SLC39A6 RASSF2 CRYAB LIPA MLLT11 PTPRZ1 ERBB3 PAX4 COL11A1 SELENOP SATB1 CLEC3B S100A8 RGS1 CCL2 CSPG4 C1QB TGFBI GJB1 VSIG4 APOD GPRC5B S100A11 SMTN MYL9 ITGA6 TPM1 CCN1 ZBTB16 SCHIP1 SLC23A2 ECHS1 IGFBP4 DNAJB2 CDKN1C SYT11 TYRO3 CPE HOPX NTRK2 IGFBP6 F3 SOX9 SRPX TGM2 ALCAM KIF5C SLC2A3 NEFM FBXL7 VAMP5 APOE ANOS1 SERPINE1 VEGFA UBL3 ISG15 FEZ1 JUNB GATM RHOBTB3 FERMT2 HSPA2 PIK3C2B CNN3 TRIM2 TSPAN3 SH3GL3 GPM6A DLX4 DCLK1 LRP1 FOS SOX10 GAS1 TNC EFS FGFR3 COL4A1 MPZ KLK6 NEFL QDPR WASF3 ELN RARRES2 TSPYL2 AHDC1 CDH2 TSPAN7 FN1 LDLR CXCL1 COL6A2 GFPT2 COL1A1 UGT8 AEBP1 CDKN1A SCG5 PCBP4 COL16A1 COLGALT2 INA DPP6 DBN1 COL9A3 LDOC1 GPX3 GFAP PTX3 CXCL2 ASAH1 TFAP2B PON2 NR4A1 POU2F3 RNASE1 FOSL2 ZIC1 SLIT2 LPL ITM2A MAPRE2 ABCA3 GNG12 NCAN SERPINI1 C1S MBP CRIM1

Column: pone.0113190.s006.xls-Geneset_10-Black_--_MB_-_VUSF-C
Caption: **Table S4**  GO-Term definitions of T877A-AR Gene-sets 1–10. (XLS)  Click here for additional data file
Genes (204): POLR3E HOXA4 PSEN2 SET DAZL SLC6A15 LTBR GCSH EFNB1 ELOVL4 FHOD1 PSMB3 MPP3 SYT3 FCHSD2 WEE1 MMP23B RXRB TIMM10 MICAL2 HS3ST3A1 ETV1 HMOX1 POLR2L PRKCE GPD1 TIAL1 PAICS SLC26A2 CRMP1 LRP8 ADNP KAT6A NXPH1 SC5D ACVR2B CTIF DNAJB9 HOXC11 FGF14 SCFD2 NKX2-3 LHX9 HOXA3 ENO3 HOXC13 SYT6 EIF4E SLC39A7 RRAGB SNX5 PPAT CEACAM5 HYAL2 RPL13A RPL19 EXOSC5 HPCAL4 SGTB POGK POLR2H EXOSC2 SRP72 BCAS3 HOXC12 TNFRSF21 IPO4 SUCLG2 TBX4 BCKDHA PDK2 SELENOS SEMA7A TFAP4 PFDN2 SH3KBP1 CHRM1 CCDC6 PPP1R9B CAMK4 GPX1 RUSC1 TDRD1 PFN1 PLA2G4A ZNRF2 SLC20A1 MORF4L2 PAX6 AK3 H3-3A SNCAIP FARP1 DAZAP1 TLL1 IVNS1ABP HMGN2 DIABLO CYP2D6 ALDH3B1 ARF6 FGF6 HSPH1 HSPBAP1 EIF4B GTF2A1 GRIN2A RUNX2 ETV4 ARX SOCS5 ABCB6 FBL ENPP6 PIGW SIRT1 STMN1 FGF11 COL2A1 HPCA TIMM9 FLT3 GRK6 SLC31A2 BMP2K GTF2H1 CNOT4 XRN2 HSPA4 MNT LAP3 NPM1 PER1 BCL9L SLC4A11 SDC1 GNA13 PPARGC1B NLN GK NUDC ARHGAP20 SLC12A5 SLC9A5 DRD1 ATOSB GABARAP RPS19 MXD4 HHIP MAT2A PA2G4 CGN GIT1 ELK1 CA14 HSPE1 IL1RAPL1 FKBP11 THAP5 RHEBL1 GPRC5C MYCL MAX METAP1D LYAR HERPUD1 AGO2 ANXA6 ABCA1 CDC14A SEZ6L FADS3 CLCN2 SATB2 BCL6 RORC EEF1E1 EIF5A EIF4G1 PABPC4 CNNM1 AVP IPO13 ADAMTS17 CACNA1D AKAP12 CHST11 AMPD2 G6PC3 ARRDC3 MTHFD1 CTSF B4GALT2 RPL22 TEF WBP2 RAPGEF6 MCM8 VGF USP2 BMP4 NPTX1 DNMT3A

Column: pone.0113190.s004.xls-SigGenesVal-By_STD_pl_On_Sun_Feb_12_2012_at_23_6_7
Caption: **Table S2**  GO-Term definitions of Proteomic data. (XLS)  Click here for additional data file
Genes (410): NPLOC4 VARS1 PPP1CC TMED10 HSPA4L MCM6 ARL1 H2AC4 EEF1D LARP1 MDH2 TPI1 EFTUD2 IQGAP1 NCAPD3 GTF2I PSMC6 RPL7 LDLR STK39 DDX42 COPE COPS4 SRSF3 RUVBL2 COPA NEMF YARS1 RFC5 PSMC4 SDSL PTBP1 SURF4 HNRNPA1 YWHAE PYGB KLC1 NACA XPO1 TRAP1 ARFGAP3 EEF1G MYL12A RPL18 S100A11 SMC4 RPL37A CAND1 PPP2R1A YBX3 MAPK9 PDCD6IP COPS3 ATP5F1A GP6 HK1 PRDX4 VAT1 AARS1 CUL4B EIF4A3 RPS27A USP14 ACAT1 DHX15 PSMC2 CFTR RRM1 RFC4 MTHFD1 EIF3F DNM1L ILF3 UBE2N MMS19 CNDP2 PSMD2 GTF2E2 ACACA STAU1 GTF2E1 ANXA5 EIF4A2 VCP VCL DSP CTNND1 EPRS1 RBM39 WNK1 RPL13 EIF3A ERO1A GAPDH HDLBP LARS1 CUL4A EWSR1 RUVBL1 PRUNE2 STAT3 IDH2 GBF1 SEC31A DRG1 COPG2 LDHB AIMP2 CCT8 SF3A3 DUSP23 RPL21 PPP1CA RPL13A MPST MYH14 EIF2S2 PABPC4 SPDYA FTSJ3 MTOR AP2A1 ATM FLNC SF3B1 IDH1 SNRNP200 RPL36 UBE2E2 DDX6 COPS6 DNM2 RPL18A NDRG1 FLNA HSPA1L ARF6 PAK2 RTRAF FKBP5 FUBP1 OSBP PCMT1 KTN1 PPP1CB POLD1 CKAP5 HSP90B1 ECPAS SRM TCP1 COPB2 AKR7A3 PHGDH TIMM44 PRDX6 NELFB RALGAPB CNOT1 TNPO1 UBAP2L PCBP3 DARS1 NME1 PGK1 PKLR PRSS1 IPO5 DDX3X PYCR2 EIF3D DCTN1 LRBA MYBBP1A UQCRFS1 RPS2 ECHS1 GANAB EEF1E1 C1QBP BAG6 PSMD1 PSMD11 RPA2 MYH10 PSMC5 COG3 COPB1 SMG1 UBA52 RPL12 DLD RPS17 AP2A2 CCAR2 NOP2 PRKCD TIPRL FASN CUL3 SFPQ HSPA1A LONP1 USP5 CCT6A MYL9 PFKP PSMD4 RPS12 SEC23A COL5A2 SPR EEF2 MEGF6 H2AX PRMT1 DHX30 MCM4 RPL17 TNPO2 RPL3 SET MAP2K1 ILF2 CCT3 RO60 PSMD13 PSMD3 CTPS1 NME2 ATP5F1B TRIM23 DDX21 FARSB GCN1 EIF2S1 SRR RSL1D1 EIF3B MAT2A HNRNPR RPL10 GNL3 DDX3Y DIAPH1 EIF4H PPP6R3 SUCLG1 PRSS2 ADRM1 PFN1 RPN2 PRDX3 UGDH RPL8 MYL6 NSUN2 UBA1 XPO5 HSPA9 EIF3E H2AC11 DYNC1H1 RAD23B EIF3L ARF3 PYCR1 CAPN1 NUMA1 HYOU1 PSME2 SRP54 PSMC3 RPL30 PRPS2 ECI2 H2AC21 SYNCRIP ACTR1A CHD4 USO1 ASNS PSME3 PSMC1 PSME1 HNRNPU CCT2 BTF3 RPL10A AP2B1 RBM25 CTBP1 ASCC3 FXR1 PFKL ANXA11 MCM7 TWF1 FH EIF3M MYL12B IPO9 CAMKK2 KRT27 AHSA1 ADAR DNAJA2 ALYREF ATP6V1A DNAH5 CSE1L PRKAR2A TUFM ANXA7 CAPNS1 RPL27 H2AC17 SYMPK RPL35 NAP1L4 DDX1 HSPD1 ACLY SRP68 YWHAZ EIF3I DDX17 G3BP2 CAND2 EIF3H PDCD4 PSMD7 TUBGCP3 PUF60 CHD3 G6PD NAP1L1 IQGAP2 RNH1 CCT5 TUBB1 ETF1 PSMD6 UTRN RPS6KA1 CCT4 ARL6IP5 CCT7 TPD52L2 ARCN1 MBD3 MAP2K2 NONO PSMD14 PDIA6 TLN1 GLRX3 HSPA1B RALGAPA1 PRDX2 FARSA PAICS RPL31 KHDRBS2 RPL29 H2AC8 FEN1 ATP6V1B2 XPOT SHMT2 COPG1 SERBP1 PCBP2 SF3B2 KHSRP TLN2 SND1 IARS1 WDR1 PRKDC COPZ1 RPL32 LRPPRC HMGCS1 EIF3C NUDC PLIN3 TUBA8 MICAL1 RPA1 DNAJB1 RPS9 CTNNA1 VBP1 EIF4G2 EIF3CL HUWE1 GFAP LUC7L2 ARHGAP1 ATXN10 SORD COPS7A EP300 PRSS3 YES1 TPP1 PSMD12 GART MYO6

Column: pone.0113190.s005.xls-Microarray_data-Unnamed_0
Caption: **Table S3**  GO-Term definitions of microarray data. (XLS)  Click here for additional data file
Genes (198): PKIB CTSD POLA2 PMEPA1 KLK3 CBX6 TUBA3D TELO2 DNAJB9 ENDOD1 BARD1 ADISSP PRAG1 EAF2 MCM2 MAF TEDC2 CTBP1 LRIG1 ZNG1E APPBP2 ST6GALNAC1 ACKR3 LIN7B FAM174B CRISPLD2 IRX3 CAMK2N1 HLA-DMA IGFBP2 NKX3-1 STEAP4 ANKRD37 DHCR24 GADD45G UGT2B28 OAZ2 SCAP ACP3 UGT2B7 ZBTB16 COLEC12 SLC27A2 STC2 MCM5 UGT2B10 TUBA3E BCHE SELENOP TWIST1 TRIM48 SLC45A3 ID1 WIPI1 STK39 UGT2B11 MT2A NUP93 ISG20 MTMR9 SORD MT1X TM4SF1 CDT1 TUBA4A ACSL3 SLC16A6 NTHL1 SLC25A19 ERN1 ELL2 SEMA6A HMGCS1 BAMBI LRRC26 MTOR RAD54L TIMM44 ZNF385B HMGCS2 CDCA7 PTMA ERRFI1 ADAM7 SNAPC4 PRIM1 SASH1 SAT1 MCM3 CBLN2 IQGAP2 MICAL1 PAK1IP1 CDCA5 FOXD4L1 PODXL2 F5 EMP1 SLC7A5 MAD2L1 PRKD1 GULP1 GINS2 UGT2B15 OTULINL LONRF1 UHRF1 SLC35F2 TMPRSS2 C1orf116 ALDH1A3 ERLEC1 FKBP5 AIDA RFC4 SYBU ORM1 DDC NCAPD3 NDRG1 MCM10 VWF TRIM51 MCM4 HES6 KISS1R AURKB HPGD LOX TMEM79 GAGE7 TRIP13 MYDGF S100P ASF1B CDC45 ID3 ABCC4 CYTH1 PSAT1 C1orf21 HERC5 MT1A PIGV PPFIBP2 GASK1B RINL AGR2 IGFBP3 RHOU HERC3 TARP RER1 STK3 MYC SLITRK3 ELOVL5 FOXD4 SMS KCNN2 SESN1 GATA2 NCLN PLPP1 TGM3 H4C3 GEMIN4 CDH15 NPC1 RASD1 UGT2B17 SNAI2 CAP2 ANGPT2 GAGE8 E2F2 KRT8 ATP1B1 SOCS2 ORM2 EEF1A2 KLK2 CENPN TRPM4 PEG3 SLC2A3 GPER1 SPDEF PGC ENC1 TP53INP1 GNMT MERTK PEX10 MBOAT2 RMI2 DENND1B FSCN1
